Paper: PMC5509738
Gene lists read by software from the paper's tables and supplementary files (Rummagene). Names were converted to human gene symbols, whatever the organism studied; row order is not kept.

Column: 41598_2017_Article_5776.nxml--Genes_targeted_by_either_miR-210_or_miR-30c
Caption: intersection and union in each miRNA pair. Results in detail were in Supplementary Tables S**5**  Genes targeted by significant miRNA pairs in p53 signaling pathwayTP53GTSE1PPM1DBAXTHBS1*
Genes (5): STEAP3, CASP3, CCNG1, FAS, SERPINE1
